Gene lists read by software from the paper's tables and supplementary files (Rummagene). Names were converted to human gene symbols, whatever the organism studied; row order is not kept.

Genes (9): ADAMTSL1 AGBL4 ARHGAP15 CCDC40 HS6ST3 PTPRN2 SLC24A2 TTC7B WEE1
Column: biomedicines-10-00079.nxml--Gene
Caption: **Table 7**  Top-ranked SNPs in the GWAS for sweet taste preference (categorical variable) in the whole population. Model adjusted for sex and agePTPRN2RNF216P1ADAMTSL1ARHGAP15__HS6ST3AGBL4CCDC40SLC24A2WEE1LOC101928269TTC7BLINC01317

Paper: PMC8772854
